Source: Rummagene, which extracts columns of genes from supplementary tables. Genes are given as human symbols even where the study used another organism, and not in the table's order.

Genes (11): FGFR1, FGFR3, KRAS, ROS1, CDK4, ALK, NRAS, CCND1, FGFR2, PIK3CA, CDK6
Column: oncotarget-09-21383.nxml--Mutation

Paper: PMC5940401
